Gene lists read by software from the paper's tables and supplementary files (Rummagene). Names were converted to human gene symbols, whatever the organism studied; row order is not kept.

Genes (5): BAP1, MLLT3, NSD1, MYB, FLT4
Column: ijms-22-02265.nxml--Gene
Caption: in our study could be also altered in the TCGA dataset through Oncomine platform (**Table 6**)  Enrichment analysis for genes associated with gene expression through Oncomine platformBAP1FLT4NSD1MYBMLLT3

Paper: PMC7956176
